Paper: PMC11102268
Gene lists read by software from the paper's tables and supplementary files (Rummagene). Names were converted to human gene symbols, whatever the organism studied; row order is not kept.

Column: 13048_2024_1434_MOESM4_ESM.docx-0-Gene_Symbol
Genes (9): EZH2, FBXW7, GPX4, KEAP1, MAPK3, NQO1, PRDX1, SNCA, SRC

Column: 13048_2024_1434_MOESM5_ESM.docx-0-Gene_Symbol
Genes (9): AKT1, CDK1, FOXO3, HSPA1A, PRDX5, PRKN, SNCA, SRC, VCP
